Paper: PMC11070714 (part 2 of 3)
Source: Rummagene, which extracts columns of genes from supplementary tables. Genes are given as human symbols even where the study used another organism, and not in the table's order.

Column: mmc2.xlsx-geneslist_MA-S_vs_UN-Gene_ID
Genes (2201): A2ML1, AARS2, ABCB1, ABCB8, ABCB9, ABCC4, ABCC6, ABCF1, ABHD11, ABHD6, ABHD8, ABI3, ABL2, ACAD10, ACBD5, ACO1, ACOT2, ACOT8, ACOX1, ACOX3, ACP6, ACSL4, ACTMAP, ACVR1B, ADARB1, ADAT3, ADCY3, ADCY7, ADCY9, ADGRB1, ADGRE2, ADNP, ADNP2, ADO, ADORA2B, ADORA3, ADPRH, ADRB2, ADSS2, AEN, AFF4, AGGF1, AGO1, AHI1, AHNAK, AIDA, AIM2, AK2, AK4, AK6, AKAP1, AKAP12, AKIRIN2, AKNA, AKR1C3, AKT1, AKTIP, ALDH1A2, ALDH9A1, ALG12, ALKBH2, ALOX12, ALOXE3, AMDHD2, AMPD2, AMPH, ANGEL2, ANGPT4, ANKRD13A, ANKRD13D, ANKRD33, ANKRD37, ANKRD9, ANKZF1, ANOS1, ANXA2, ANXA5, ANXA9, AOC1, AP1AR, AP1M2, AP2A1, AP5Z1, APAF1, APC, APEX1, APOL1, APOL2, APOL3, APOLD1, APPL2, AREG, ARFGAP3, ARFGEF2, ARFGEF3, ARG1, ARHGAP11A, ARHGAP12, ARHGAP19, ARHGAP27, ARHGAP31, ARHGAP9, ARHGDIA, ARHGEF17, ARHGEF18, ARHGEF37, ARHGEF5, ARHGEF6, ARID1A, ARID2, ARID4A, ARL3, ARL4A, ARL5A, ARL5B, ARL6IP5, ARL8B, ARMC5, ARMCX1, ARMCX3, ARMCX6, ARRB1, ARRDC3, ARSG, ARSK, ASAH1, ASB13, ASB6, ASB7, ASB8, ASCC1, ASH2L, ASPRV1, ATAT1, ATF3, ATF4, ATF7IP2, ATG14, ATG16L2, ATG2A, ATG9A, ATG9B, ATIC, ATP13A3, ATP6V0C, ATP6V1C1, ATP6V1D, ATP6V1F, ATP6V1G1, ATP6V1H, ATP8B2, ATP8B4, ATRN, AUTS2, B3GALNT1, B3GALT4, B3GNT7, B3GNT9, BAALC, BABAM2, BAG3, BAG4, BAIAP2L1, BAMBI, BASP1, BATF2, BATF3, BBS10, BBS4, BCAS2, BCL2A1, BCL2L1, BCL9, BCOR, BCS1L, BDP1, BEND7, BEX1, BEX2, BEX4, BHLHE40, BICD1, BICD2, BICRAL, BKGD, BLCAP, BLM, BLMH, BLOC1S3, BLVRB, BMF, BNIP1, BNIP3, BOD1, BOD1L1, BORCS6, BORCS8, BPGM, BRAT1, BRCA2, BRCC3, BRD1, BRD3, BRD8, BRI3, BRI3BP, BTBD10, BTBD19, BTBD2, BTK, BTN3A2, BTN3A3, C10orf71, C11orf96, C12orf76, C14orf93, C15orf62, C17orf107, C17orf67, C18orf21, C1GALT1C1, C21orf91, C2CD2L, C2CD5, C2orf15, C2orf68, C5orf15, C5orf58, C6orf136, CA2, CAB39, CAB39L, CABIN1, CABLES1, CALHM6, CAMK2G, CAMTA1, CARD11, CARD14, CARD16, CARD8, CASP1, CASP2, CASP7, CASP8, CASP9, CASS4, CAST, CASTOR2, CATIP, CATSPERE, CBFB, CBLB, CBX4, CBX7, CBX8, CBY1, CCDC154, CCDC43, CCDC47, CCDC50, CCDC69, CCDC93, CCDC97, CCDC9B, CCL19, CCL20, CCL22, CCL3, CCL3L3, CCL7, CCM2, CCM2L, CCND2, CCNF, CCNL1, CCNY, CCR1, CCR3, CCRL2, CCZ1, CD109, CD14, CD163, CD164, CD180, CD1D, CD200, CD22, CD244, CD247, CD274, CD300E, CD300LF, CD302, CD4, CD48, CD59, CD63, CD68, CD83, CDADC1, CDC123, CDC40, CDC42SE2, CDCA4, CDK19, CDK20, CDK4, CDK5R1, CDKL3, CDKN1A, CDKN1B, CDYL, CEACAM21, CEBPA, CEBPD, CELF3, CELSR3, CENPO, CENPW, CEP19, CEP250, CEP295, CEP295NL, CEP43, CEP44, CEP85, CEP97, CERS2, CERS4, CETP, CFAP119, CFAP54, CFP, CHAC1, CHAMP1, CHD8, CHI3L2, CHKA, CHM, CHMP2B, CHRNE, CHST13, CIAO1, CIART, CIITA, CIMIP2A, CKLF, CKLF-CMTM1, CKS2, CLCF1, CLCN4, CLCN6, CLCN7, CLDN12, CLEC11A, CLEC12A, CLEC1B, CLEC4A, CLIP4, CLMN, CLN8, CLPX, CMTM1, CMTM3, CMTM4, CNEP1R1, CNNM3, CNOT10, CNOT6L, CNOT8, CNST, COA1, COA5, COA6, COA7, COASY, COG4, COG8, COIL, COL13A1, COL15A1, COL1A1, COL9A3, COMMD5, COPS4, COQ8A, CORO1A, CORO2A, CORO6, COTL1, COX15, CPD, CPEB3, CPSF2, CREB5, CREBRF, CREG1, CREM, CRISPLD2, CRLF2, CRLF3, CRTAM, CRY1, CRYBG1, CSF1, CSF1R, CSGALNACT1, CSGALNACT2, CSK, CSKMT, CSNK1G1, CSNK1G2, CSRNP1, CSRP1, CSTB, CSTF1, CSTF2T, CTCF, CTDSP1, CTDSPL, CTDSPL2, CTH, CTNNBL1, CTNS, CTPS1, CTSA, CTSD, CTSL, CTSW, CTSZ, CTU1, CUEDC1, CUTA, CX3CR1, CXCL2, CXCL3, CXCL6, CXCL8, CXCR2, CXXC5, CXorf38, CYBRD1, CYP1A1, CYP1B1, CYP27A1, CYRIA, CYTH1, CYTH3, D2HGDH, DAGLB, DAPP1, DBF4, DBI, DBR1, DCAF12, DCLRE1C, DCP2, DCTD, DDHD1, DDI2, DDIAS, DDIT3, DDIT4L, DDTL, DDX10, DDX18, DDX21, DDX23, DDX39A, DDX42, DDX43, DECR1, DEF6, DEK, DENND2C, DENND2D, DENND4C, DENND5B, DGCR2, DGKE, DHCR7, DHRS1, DHRS13, DHRS7, DHTKD1, DICER1, DIPK1A, DLEC1, DLEU7, DLGAP5, DLX2, DMAC1, DMBX1, DMGDH, DNA2, DNAH17, DNAJA4, DNAJB14, DNAJB4, DNAJB9, DNAJC18, DNAJC27, DNAJC8, DNTTIP2, DOCK8, DOK1, DOK2, DOLK, DOT1L, DPEP2NB, DPF2, DPP7, DPP8, DR1, DRAM1, DRGX, DSC2, DSP, DSTYK, DTNBP1, DTX4, DUS2, DUS3L, DUSP10, DUSP11, DUSP16, DUSP3, DUSP5, DUSP6, DVL2, DYNC1LI1, DYNLT4, E2F2, E2F4, E2F6, E2F7, EAF1, EAPP, EBI3, EDEM3, EDN1, EEF1A1, EFCAB7, EGLN2, EGR1, EGR2, EGR3, EHBP1L1, EID3, EIF1, EIF2AK3, EIF2B4, EIF3A, EIF4A1, EIF4A3, EIF4E, EIF5A2, ELK3, ELMO2, ELMO3, ELMOD2, ELOVL7, EMID1, ENC1, ENKD1, ENOSF1, ENTPD7, EOMES, EPAS1, EPG5, EPHX3, EPN2, EPOR, EPS8, ERAP2, EREG, ERLIN1, ERP27, ESF1, ETF1, ETFB, ETFBKMT, ETS2, ETV5, ETV6, ETV7, EVI5L, F2RL1, F5, FAHD1, FAM110A, FAM114A1, FAM120A, FAM120AOS, FAM151B, FAM168B, FAM174A, FAM174C, FAM184B, FAM20A, FAM216A, FAM217B, FAM220A, FAM234B, FAM43A, FAM50A, FAM89B, FAM8A1, FAR1, FASTKD2, FBH1, FBXL4, FBXO31, FBXO32, FBXO42, FCHO1, FCHO2, FCSK, FDX1, FES, FEZ2, FGD4, FGFR1, FGFRL1, FGL2, FHL3, FHOD1, FICD, FKBP15, FKBP4, FKBP6, FKBPL, FKRP, FLCN, FLI1, FMNL3, FNDC3A, FNIP1, FNIP2, FNTA, FOSB, FOSL1, FOSL2, FOXJ2, FOXN3, FPGT, FSCN1, FSD1L, FTCD, FUNDC1, FURIN, FUT7, FYB1, FYN, FZD5, G0S2, G6PC3, G6PD, GAB1, GABARAP, GADD45B, GALE, GALK1, GALM, GALNT1, GALNT7, GAPT, GARRE1, GARS1, GAS2L3, GAS6, GATA2, GATD1, GBA1, GBP4, GBP5, GCLC, GDAP2, GDF15, GDPD3, GET4, GFOD1, GGA2, GGPS1, GGT1, GGTA1, GHRL, GIMAP2, GIMAP4, GIMAP8, GIN1, GINS4, GIPR, GIT1, GIT2, GJA3, GJB2, GJB6, GLA, GLE1, GLIPR1, GLMP, GLRX, GLRX3, GLT8D1, GLTPD2, GM2A, GMCL1, GMPR, GNAI2, GNB4, GNL2, GNLY, GNPDA1, GON7, GPALPP1, GPATCH3, GPATCH4, GPD2, GPKOW, GPNMB, GPR137B, GPR141, GPR142, GPR150, GPR157, GPR162, GPR3, GPR4, GPR68, GPR84, GPRASP1, GPRASP2, GPRC5C, GPRIN3, GPX3, GPX7, GRAMD1B, GRAMD1C, GRK2, GRK3, GRPEL2, GRWD1, GSDMD, GSE1, GSKIP, GSN, GSTO1, GSTO2, GTF2E1, GTF2H1, GTF2I, GTF2IRD1, GTPBP6, GUCD1, GZF1, GZMA, GZMB, H2BC5, H2BC7, H3C1, H3C6, H4C1, HACD1, HAGH, HAUS6, HAVCR2, HBEGF, HBS1L, HCAR1, HCAR2, HCAR3, HCFC1, HCFC2, HCK, HDAC1, HDAC7, HDGFL3, HEATR4, HEATR5A, HENMT1, HERPUD1, HES1, HES4, HEXA, HEXB, HEY1, HGF, HHEX, HIC2, HIGD1A, HINT1, HINT3, HK2, HLA-DPA1, HLA-DPB1, HLA-DQA1, HLA-DQB1, HLX, HMBS, HMGCS1, HMGN4, HMGXB3, HMOX1, HMOX2, HNRNPA3, HNRNPF, HNRNPM, HOMER1, HOMER3, HOXA1, HPCAL4, HPS1, HPS4, HPS5, HPS6, HRH4, HSBP1, HSBP1L1, HSD11B2, HSD17B11, HSD17B13, HSD17B14, HSD17B7, HSD3B7, HSDL1, HSH2D, HSP90AA1, HSP90AB1, HSPA1B, HSPA9, HSPB1, HSPBAP1, HSPE1, HSPH1, HTRA2, HTRA4, HVCN1, HYAL1, HYAL2, HYDIN, HYLS1, HYPK, IARS1, IBA57, ID3, IDH1, IDH2, IDO1, IER5L, IFFO1, IFI30, IFIT1, IFIT2, IFIT5, IFT27, IGF2R, IGFLR1, IKBIP, IKBKE, IKZF1, IL12B, IL13RA1, IL15RA, IL16, IL17RA, IL1R1, IL21R, IL22RA2, IL2RB, IL3RA, IL6, IL6R, IL9R, ILF3, ILRUN, INHBA, INKA2, INPP4A, INPP5D, INPP5F, INSYN2B, INTS8, IPMK, IQCE, IRAG1, IRAG2, IRAK1, IRF1, IRF2BPL, IRS2, ISCA1, ISG15, ISL2, ITGA7, ITGB1, ITGB3BP, ITPA, ITPK1, ITPR1, JADE1, JADE2, JAKMIP2, JAML, JCHAIN, JDP2, JHY, JKAMP, JMJD1C, JMJD6, JMY, JOSD1, JRKL, JUN, KAT5, KBTBD6, KBTBD7, KBTBD8, KCNAB2, KCNH4, KCNJ2, KCNK6, KCP, KCTD12, KCTD13, KCTD7, KDM2A, KDM4A, KIAA0040, KIAA0753, KIAA2013, KIF1C, KIF23, KIF27, KIF3B, KIF3C, KIFC2, KIFC3, KIR2DL4, KISS1R, KLC4, KLF10, KLF11, KLF13, KLF4, KLF6, KLF9, KLHDC2, KLHDC7B, KLHL2, KLHL21, KLHL22, KLHL24, KLHL5, KLHL6, KLHL8, KLRF1, KLRG1, KMT5A, KPNB1, KRR1, KRT17, KRT23, KRT80, KY, LACTB2, LAMP1, LAT, LAT2, LAX1, LBHD1, LBR, LCAT, LCORL, LCP2, LDAF1, LDHB, LDLRAD4, LEO1, LEP, LEPROTL1, LETM2, LFNG, LGALS3, LGALS8, LGALSL, LHFPL2, LHFPL5, LIF, LIG3, LILRA1, LILRB2, LIMD2, LIMK1, LIN52, LINGO3, LIPT1, LIX1L, LMBRD1, LMBRD2, LMO2, LMO4, LNPEP, LNX2, LOC102724594, LOC122539214, LONP1, LONRF3, LOXHD1, LPAR1, LPCAT1, LPCAT4, LPIN1, LRCH4, LRFN4, LRRC47, LRRC70, LRRC75A, LRRK2, LTA4H, LTB, LTBP2, LY9, LYRM2, LYRM7, LYSET, LYSMD1, LYSMD2, M6PR, MACROH2A1, MAFA, MAFB, MAFF, MAFG, MAFK, MAK, MANBAL, MANSC1, MAP1LC3B, MAP2K4, MAP3K14, MAP3K3, MAP3K6, MAP3K7CL, MAP3K8, MAP4K2, MAP7D3, MAPK1, MAPK14, MAPK3, MAPK6, MARCKSL1, MARK2, MATK, MAU2, MAZ, MBD2, MBD6, MBP, MCC, MCM2, MCMBP, MCOLN1, MCPH1, MCRIP2, MCUR1, ME2, MED16, MED18, MED22, MED25, MED28, MED31, MEF2C, MEFV, MEGF9, MEIOC, MERTK, METTL4, MFAP3L, MFSD1, MFSD12, MFSD8, MGA, MGAT1, MGLL, MIA2, MIA3, MICA, MICALL2, MICB, MIER2, MILR1, MIMS1, MINDY1, MKNK1, MKNK2, MKRN1, MLKL, MMP19, MNDA, MNMIP1, MOAP1, MOB3B, MOB3C, MORF4L2, MPC1, MPDU1, MPEG1, MPHOSPH6, MPZL1, MPZL2, MR1, MRNIP, MROH1, MRPL10, MRPS2, MRPS24, MRPS27, MRRF, MRTFA, MT1E, MT1F, MT1G, MT1H, MT1M, MT1X, MT2A, MTCH2, MTFMT, MTHFD1L, MTHFD2L, MTHFR, MTIF3, MVK, MXD3, MXI1, MYBBP1A, MYBL1, MYBL2, MYH11, MYLK4, MYO1F, MYO7B, MYOM2, N4BP2, NAA60, NAB2, NACC1, NACC2, NAF1, NAGLU, NAGPA, NAPA, NARS1, NATD1, NAXE, NBPF19, NBR1, NCF1, NCK1, NCKAP5L, NCOA1, NCR3LG1, NDC80, NDE1, NDST3, NDUFB9, NDUFS1, NEK1, NEK7, NEK9, NEMP1, NEU1, NEU3, NEU4, NEURL2, NFAM1, NFATC3, NFE2, NFE2L1, NFE2L2, NFIC, NFX1, NFXL1, NHLRC1, NHSL2, NIBAN1, NINJ2, NIPAL4, NKX3-1, NLN, NLRC4, NLRP1, NLRP3, NLRP6, NLRX1, NMB, NMD3, NMI, NOC3L, NOD1, NOL4L, NOMO3, NOS1AP, NOSIP, NOTCH2NLC, NOTCH3, NPC1, NPIPB4, NPM1, NPPA, NPR2, NPRL2, NPTX1, NR1D1, NR1D2, NR1I3, NR4A1, NR4A2, NR4A3, NRDE2, NRIP3, NRROS, NSD2, NSD3, NSFL1C, NSMAF, NSMCE2, NSUN4, NSUN6, NT5C, NT5C3A, NT5DC3, NT5DC4, NTNG2, NUAK2, NUDT14, NUDT2, NUFIP1, NUP188, NUP214, NUP50, NUS1, NXT1, OAS1, OAS3, OASL, OAZ2, OCRL, ODC1, OPRL1, OPTN, OR7C1, OR9A4, ORAI1, ORAI2, OSBPL6, OSGIN1, OSM, OTUD3, OTX1, OVCH1, OXER1, OXSM, OXSR1, P2RX4, P2RY10, P2RY13, P2RY14, P2RY6, PACS1, PADI2, PAFAH2, PAG1, PAK1IP1, PALM2AKAP2, PALS1, PALS2, PANK2, PAPOLG, PAQR8, PARP10, PARP16, PATL1, PAXIP1, PBDC1, PCF11, PCID2, PCMTD1, PCMTD2, PCTP, PDCD1LG2, PDE12, PDE2A, PDE4B, PDE4DIP, PDE7A, PDE7B, PDE9A, PDK4, PDLIM2, PDPR, PDS5B, PDXDC1, PECAM1, PER1, PER3, PERP, PEX1, PEX12, PEX2, PEX6, PGAP1, PGD, PGGT1B, PGPEP1, PHACTR1, PHC2, PHF12, PHF13, PHF19, PHF2, PHF21A, PHGDH, PHKG2, PHLDA2, PHLDB1, PHOSPHO1, PI4K2A, PIGA, PIGS, PIGV, PIGX, PIK3CD, PIK3IP1, PIM3, PINK1, PIP4P1, PIP4P2, PIPOX, PJA1, PJA2, PKN2, PLA2G4C, PLAU, PLBD2, PLCL1, PLCL2, PLCXD1, PLD1, PLD2, PLD6, PLEK, PLEKHA2, PLEKHB2, PLEKHG2, PLEKHG3, PLEKHM1, PLEKHM3, PLEKHO1, PLIN2, PLIN3, PLK3, PLOD1, PLPP3, PNKD, PNP, PNPLA8, POC5, POFUT1, POLA1, POLB, POLD3, POLD4, POLG2, POLI, POLR1A, POLR1C, POLR1F, POLR2E, POLR3E, POU2F2, PPARA, PPARG, PPFIBP2, PPIF, PPM1F, PPM1M, PPM1N, PPP1CC, PPP1R10, PPP1R12B, PPP1R15A, PPP1R15B, PPP1R16B, PPP1R27, PPP1R3B, PPP1R3E, PPP3CC, PPP4R4, PRDM1, PRDM5, PRELID1, PRF1, PRICKLE3, PRKACA, PRKACB, PRKAR1A, PRKCQ, PRKD2, PRNP, PROC, PROK2, PRR11, PRR5L, PRRG4, PRSS36, PRUNE1, PRXL2C, PSAT1, PSD, PSD4, PSIP1, PSKH1, PSMB10, PSMB9, PSMG1, PTGER4, PTGES, PTGR3, PTP4A2, PTP4A3, PTPN23, PTPRC, PTPRN2, PTTG1IP, PURB, PUS7, PXDC1, PXN, PYCARD, PYCR1, PYGO2, QNG1, QPCTL, QPRT, RAB11FIP1, RAB11FIP4, RAB13, RAB1A, RAB20, RAB29, RAB32, RAB36, RAB37, RAB3A, RAB3D, RAB3IL1, RAB8A, RAB9A, RABGAP1L, RABGEF1, RABGGTA, RAC1, RAD51B, RAD51D, RAD9A, RAI2, RALGAPA1, RALGDS, RAMP3, RANBP1, RANBP3, RANBP6, RAP1A, RASD1, RASD2, RASGEF1B, RASGRP2, RASGRP3, RASGRP4, RASSF1, RAVER1, RB1CC1, RBBP6, RBKS, RBL2, RBM15, RBM19, RBM43, RCBTB1, RCL1, RCN1, RCSD1, RD3L, RDH13, RDH5, RDX, RENBP, REPIN1, RERE, RETREG1, RETREG3, RETSAT, RFC2, RFFL, RFX8, RGCC, RGP1, RGS12, RGS14, RGS18, RGS19, RGS2, RGS3, RHBDD3, RHCG, RHD, RHEB, RHOBTB2, RIGI, RIMOC1, RIN3, RINL, RIOK3, RIOX1, RIPOR2, RLF, RMI1, RNASE6, RNASE7, RNASEK, RNASEL, RNF103-CHMP3, RNF135, RNF141, RNF144B, RNF166, RNF168, RNF185, RNF19B, RNF20, RNF216, RNF25, RNF4, RNF5, RNH1, RNLS, RNMT, RNPEP, ROR1, RORA, RPA4, RPF2, RPL22L1, RPL36A, RPL39L, RPP30, RPRD2, RPS16, RPS27, RPS28, RPS6KA1, RPS6KA2, RPTOR, RPUSD1, RPUSD4, RRAD, RRAGB, RRAGC, RRAGD, RREB1, RRM2, RRM2B, RRP1, RRP15, RRP36, RSAD2, RSBN1L, RSKR, RSL1D1, RTKN2, RTL10, RTN2, RUBCN, RUBCNL, RUNDC1, RUNX2, RUNX3, RUSC2, RUVBL1, RXRA, RYBP, S100A3, S1PR5, SAAL1, SACK1F, SACK1G, SAMD3, SAMD9, SAMD9L, SAMTOR, SANBR, SAP130, SAP30L, SAT2, SAXO6, SCAP, SCG2, SCRT2, SCYL3, SDC2, SDC4, SDSL, SEC13, SEC22B, SEC23A, SEC24A, SEC24D, SEC62, SEL1L, SELENOH, SELENOO, SEM1, SEMA3F, SEMA4A, SEMA4B, SEMA6A, SENP6, SEPHS2, SEPTIN9, SERINC2, SERINC5, SERPINB1, SERPINB2, SERPINB6, SERPINB9, SERPINH1, SERTAD1, SESN3, SETD1B, SETD2, SETDB1, SETDB2, SETMAR, SEZ6, SF3A3, SFMBT2, SFPQ, SFR1, SFXN1, SGK1, SGK3, SGPL1, SGPP1, SGSH, SGTB, SH2B3, SH3BP1, SH3RF1, SHMT1, SHQ1, SIGLEC10, SIGLEC7, SIGLEC9, SIPA1, SIRPB2, SIRT1, SIRT5, SIX4, SKIC3, SLAMF7, SLBP, SLC12A4, SLC15A4, SLC16A1, SLC17A9, SLC19A1, SLC1A4, SLC20A1, SLC25A11, SLC25A13, SLC25A16, SLC25A20, SLC25A25, SLC25A26, SLC25A27, SLC25A33, SLC25A34, SLC25A42, SLC25A44, SLC25A51, SLC26A11, SLC27A2, SLC2A1, SLC30A1, SLC31A2, SLC33A2, SLC35E2B, SLC35F2, SLC38A1, SLC38A6, SLC38A7, SLC39A1, SLC39A4, SLC3A2, SLC40A1, SLC43A1, SLC43A3, SLC44A2, SLC4A2, SLC4A7, SLC5A3, SLC5A9, SLC66A1, SLC67A2, SLC68A1, SLC6A12, SLC6A16, SLC7A1, SLC7A5, SLC7A7, SLC9A5, SLCO4A1, SLFN11, SLFN12, SLIT3, SLX9, SMAD3, SMAD7, SMAP2, SMARCA2, SMARCD2, SMCO4, SMCR8, SMG8, SMIM13, SMIM14, SMIM26, SMIM35, SMPD1, SMS, SNAI1, SNAI3, SNAP23, SNAPC1, SNAPC2, SNRNP35, SNRPA1, SNRPD2, SNX27, SNX6, SNX8, SNX9, SOCS1, SOCS3, SORL1, SOWAHD, SPAG1, SPAG5, SPAG9, SPART, SPAST, SPATA12, SPATA25, SPATA6, SPATS2L, SPDL1, SPEN, SPHK1, SPIN4, SPINK1, SPINT1, SPIRE1, SPMIP1, SPNS1, SPNS2, SPOCK2, SPRING1, SPRYD3, SPSB1, SPSB2, SPTBN1, SPTBN4, SPTLC2, SPTSSA, SRC, SRGAP2C, SRP54, SRRD, SRSF2, SRSF3, SRSF6, SRSF7, SS18L1, SSBP1, SSBP3, SSH2, SSH3, SSRP1, ST3GAL2, ST3GAL4, ST3GAL5, ST3GAL6, ST8SIA4, STAM, STARD7, STARD8, STEAP4, STIM2, STK11, STK17A, STK36, STK38, STMN1, STN1, STOX2, STRADA, STRN4, STT3B, STX1A, STX1B, STX4, STX6, STXBP3, STXBP5, SUFU, SUGP1, SUPT20H, SUSD3, SWAP70, SYK, SYN1, SYNE3, SYT11, SYT2, TACC3, TACSTD2, TADA2B, TAF12, TAF9, TAOK2, TAOK3, TAPBPL, TASL, TATDN3, TBC1D10C, TBC1D15, TBC1D2, TBC1D2B, TBC1D32, TBC1D8, TBCC, TBX21, TBXAS1, TCAF2, TCEAL4, TCEAL8, TCEAL9, TCEANC2, TCFL5, TCTN1, TDRD9, TEKTIP1, TET3, TEX10, TEX54, TFB1M, TFB2M, TFEB, TFRC, TGFA, TGFBR1, TGFBR2, TGIF1, TGM1, TGM3, THAP1, THAP2, THAP7, THAP9, THOC6, THRA, THUMPD2, THUMPD3, TIGAR, TIGD3, TIGD6, TIMM44, TIMP1, TIPE1, TIPE2, TIRAP, TKT, TKTL1, TLCD2, TLR1, TLR10, TLR4, TLR6, TLR8, TM6SF1, TM7SF2, TM9SF2, TM9SF4, TMCC1, TMCO6, TMEM101, TMEM106A, TMEM121B, TMEM128, TMEM129, TMEM138, TMEM144, TMEM154, TMEM169, TMEM185A, TMEM185B, TMEM192, TMEM243, TMEM250, TMEM255A, TMEM255B, TMEM38B, TMEM43, TMEM45B, TMEM63A, TMEM69, TMEM70, TMIGD3, TMLHE, TMOD2, TMPRSS4, TMX2, TNF, TNFAIP2, TNFRSF10B, TNFRSF10C, TNFRSF10D, TNFRSF9, TNFSF10, TNFSF13B, TNFSF14, TNFSF15, TNIP1, TNRC18, TNRC6C, TOGARAM2, TOLLIP, TOM1, TOMM40L, TOPORS, TOX2, TP53INP1, TPK1, TPM1, TPR, TPRA1, TPRG1, TRA2B, TRABD, TRADD, TRAF3IP2, TRAF5, TRAFD1, TRANK1, TRAPPC12, TRAPPC2L, TRERF1, TRIB1, TRIB3, TRIM25, TRIM27, TRIM33, TRIM36, TRIM8, TRIO, TRIP4, TRMT1L, TRMT2A, TRMT5, TRPM2, TRPM7, TRPS1, TRPV5, TSC22D3, TSEN34, TSGA10, TSHZ3, TSLIG3C, TSNARE1, TSPAN16, TSPAN17, TSPAN3, TST, TTC13, TTC14, TTC22, TTC32, TTC8, TTLL4, TTYH3, TUBA4A, TUBB2A, TUBB6, TUBGCP3, TUBGCP4, TULP2, TULP4, TUSC2, TWF2, TXNDC17, TXNDC9, TXNRD2, TYK2, UAP1L1, UBA3, UBAC1, UBAP1, UBAP2, UBAP2L, UBASH3B, UBE2S, UBN2, UBR2, UBTD2, UCK1, UGCG, UMPS, UNC119, UNC119B, UPF2, UPRT, UQCC1, UQCC3, UQCC5, USB1, USF1, USF3, USP19, USP20, USP33, USP36, USP49, UTP15, UTP25, UTP4, VAC14, VAT1, VCF1, VEGFA, VILL, VIPAS39, VIRMA, VKORC1, VMP1, VNN2, VPS11, VPS18, VPS25, VPS26A, VPS26B, VPS37B, VPS39, VPS72, VSIR, WASHC2A, WASHC2C, WASHC5, WDR43, WDR73, WDR77, WDR81, WDR82, WDSUB1, WEE1, WIPI2, WRAP73, WSB1, WSB2, WWC3, WWTR1, XAF1, XKR8, XPC, XXYLT1, XYLB, XYLT1, YARS1, YBX1, YPEL3, YY1, ZAP70, ZBTB10, ZBTB16, ZBTB18, ZBTB2, ZBTB21, ZBTB40, ZBTB43, ZBTB45, ZBTB6, ZBTB7B, ZC3H10, ZC3H12C, ZC3H8, ZC3HAV1, ZCCHC14, ZCCHC2, ZCCHC9, ZEB2, ZER1, ZFHX3, ZFP36, ZFP36L1, ZFP36L2, ZFP92, ZFYVE16, ZFYVE26, ZKSCAN3, ZKSCAN4, ZKSCAN8, ZMAT5, ZMYND8, ZNF10, ZNF100, ZNF101, ZNF106, ZNF107, ZNF138, ZNF14, ZNF142, ZNF148, ZNF165, ZNF174, ZNF18, ZNF180, ZNF200, ZNF211, ZNF212, ZNF213, ZNF222, ZNF224, ZNF25, ZNF254, ZNF257, ZNF263, ZNF267, ZNF275, ZNF292, ZNF319, ZNF331, ZNF33A, ZNF396, ZNF398, ZNF407, ZNF429, ZNF43, ZNF433, ZNF486, ZNF490, ZNF493, ZNF518A, ZNF552, ZNF562, ZNF592, ZNF595, ZNF600, ZNF622, ZNF623, ZNF641, ZNF644, ZNF652, ZNF668, ZNF671, ZNF675, ZNF681, ZNF697, ZNF699, ZNF718, ZNF721, ZNF737, ZNF740, ZNF768, ZNF77, ZNF777, ZNF780A, ZNF8, ZNF83, ZNF84, ZNF91, ZNRF2, ZSCAN16, ZSCAN21, ZSCAN25, ZSCAN26, ZSCAN32, ZZZ3
